Paper: PMC11464102
Gene lists read by software from the paper's tables and supplementary files (Rummagene). Names were converted to human gene symbols, whatever the organism studied; row order is not kept.

Column: ACEL-23-e14259-s001.pdf-0-Unnamed_1
Genes (6): IL1B, CCL20, COL1A1, IL6, GAPDH, IL1A
